Gene lists read by software from the paper's tables and supplementary files (Rummagene). Names were converted to human gene symbols, whatever the organism studied; row order is not kept.

Genes (573): MARS2, MTAP, AMACR, KIF2A, SENP2, SRPRA, H6PD, NR4A3, VASH2, NAP1L1, SYNJ1, ZNF609, LIMD2, E2F3, FXR1, SH3BGRL2, GPRC5A, ADRB1, SEMA6D, ZFYVE26, SSH1, SLC22A5, ARRDC4, CENPB, FANCI, YY1, SGK1, SIRPA, NR6A1, SLC66A1, NRG1, OXSR1, CBFA2T3, INTS6L, MIEF1, FRMD4B, RIMS3, ARID3B, NOS1AP, ITGB3, COIL, SLC5A3, BACH1, ZNF710, ADGRL1, RIMOC1, CDV3, IGF2BP1, PHACTR2, PARVA, CPEB3, AGPAT3, GNPTAB, WDFY1, NSL1, STK35, LRIG2, FYN, KLF1, P2RY2, ADD3, ITGAV, GGT7, GPR26, G3BP2, SPMIP6, PDK2, CAV1, GALC, LGR4, EGR3, CD47, CLASP2, CNOT4, TTLL4, OSBPL3, GNL3L, EML2, MEGF11, LCOR, LPGAT1, RNF20, ZZEF1, SNX16, MSANTD2, EOGT, ELK1, IGF2BP2, PGAP1, PIP4K2C, PRDM5, ATOSB, ATP2B4, RIT1, IGF1R, KSR2, SIRAL2, SLC38A2, DAG1, SMIM14, RNGTT, FBXO21, PAPPA, XKR8, SOCS1, BEGAIN, CNBP, BHLHE40, MTFR1, AP1S1, THRB, ULK2, ZDHHC6, GLOD5, GRSF1, RALB, CCR7, GOLGA7B, ARIH1, FAM53B, IL1R1, SLC7A6, ADAMTS5, CFL2, RBFOX2, TMEM106B, SMAD6, GPR137, NIT1, TBKBP1, DCAF15, SWAP70, HOXA1, HOMER1, C8orf58, CCND2, PRX, RALGAPA1, LIN28A, MGAT4A, RASSF1, ELF4, PTBP1, HMGA2, FUT6, HDX, LDOC1, SEC14L2, BTF3L4, GALNT1, CHL1, CAMSAP2, CTNS, ANKFY1, ALOX15B, LBR, KLHL14, FNIP1, KCTD17, KLF9, SGPL1, TMEM47, EFR3A, ZC3H4, PRAF2, BCAT1, NEK3, CDON, SLC16A1, POLR2E, BCL2L1, GPD2, TOMM34, DDX19B, MAP3K12, SH3BP4, ADRB2, MEAF6, PRPF38B, FRAS1, TGFBR1, LIN28B, LRRTM1, MOB3C, SLC35D2, TRPM3, ETS1, ASAP2, COPS7B, ONECUT2, SCD, RUBCN, STX3, FOXRED2, USP38, GAB1, HMGA1, IL10, DDX19A, RASL10B, ZNF689, MEGF6, ESRRA, CRCP, TIGAR, UBE2O, UBXN10, MIB1, BZW1, RAP2A, LARP1, PDE4D, ITGA5, GABBR2, FNDC3A, SEPTIN11, FGD3, LARP4, GOLGA7, TMED5, BMERB1, DGKG, SOBP, PRRX1, EIF4G2, LMO3, RNF38, CD8A, IL21R, LRIG3, MAP3K1, BSDC1, SEMA4C, CCT8, RAMAC, CLU, IRF2BP2, ELOVL4, ZNF583, NME6, BNC2, EPN2, YBX2, CAPN12, STARD13, MXD1, NRGN, PIGA, KCNC4, KCTD15, MAPK4, GPM6A, NLK, NUP153, MYO5A, SRGAP3, TSC22D3, GPI, FNDC4, ACVR2B, AGFG2, RUFY3, RTL8A, ASIC1, TNFSF14, DNAJB12, ABCC5, PHF20, IKZF2, RHOBTB2, GPR3, WDR37, TCF7L2, FGFR1, VLDLR, CCNJ, RTL8B, TLN1, NAV1, CDK6, RARG, PAPOLG, MEX3C, SLC18A1, GAS7, FZD4, CNTRL, GATM, CPEB2, NTN1, GALE, SEPTIN4, DPH3, TCEANC2, CRIM1, ASAP1, EDN1, SOX12, PRTG, HAUS3, NHLRC3, RYBP, BCAT2, MMP24, CDH22, MCFD2, HAND1, RCOR1, ACSL6, ST3GAL3, MAPK1IP1L, CDC25A, PPP1R3F, JADE3, BRCA1, KHNYN, FAF2, CYCS, RANBP2, LDLRAD4, ARPC5L, SLC23A1, FAM53C, PCDH10, BCL2L2, DTX2, ZBTB12, SREK1IP1, SLC1A4, BEND4, CREB1, RNF185, PHF8, PEAK1, PPP1R12B, CASP3, CERCAM, PTPRD, ZNF341, STK26, RPS6KA3, MAP1B, COL3A1, JAM2, TRIP12, TNKS, PALD1, ELFN2, RSPO2, SAMD4B, GXYLT1, MBNL2, MYO1C, CLCN5, TSC22D1, SPRYD4, GAN, PRKAG1, SMTNL2, DUSP1, KCTD21, NUFIP2, ASXL1, CYP19A1, TAOK1, NPTN, TNC, CCSER2, MTHFR, SMAD4, SPOCK1, NAA30, CNN1, FOXP2, TRIO, CPA4, SYT9, MAPK6, TRIM71, NDST2, VAMP2, OTP, LMNB2, FAM222B, USP32, ATAD2B, DRD2, ERO1A, TAB2, APBB3, COL1A2, EFHD2, ACVR2A, IGF2BP3, TRIOBP, PALM, E2F5, ST8SIA2, SYS1, SOCS6, SLC4A4, SLC22A23, PALLD, ZBTB5, SMARCAD1, PPP3CB, MEST, DACH1, ELP1, IL13, MLLT10, MOB3B, CELF2, PKIA, GNG5, PPP1CB, ABCC1, DORIP1, GJD3, FIGN, UTRN, JADE1, PARD6B, IGF2, CPEB1, E2F2, DCAF7, FZD5, KLHL21, AHCYL2, SLK, RGS4, ADAMTS8, SH3PXD2A, IQSEC3, CEP350, RAP2B, LRRC20, TMEM127, WIPF2, ZNF512B, NRAS, MYCN, TOMM40L, YOD1, AMOTL1, PPP4R1, AFF2, ENG, LPP, ERBIN, RDX, PAX8, ILF3, TSPAN14, CUEDC2, ZNF292, NGF, LDB2, GIPC1, UHRF2, LASP1, HSD11B1, EPHB3, VIPAS39, RAB11FIP4, ACVR1C, SH2B3, SMARCA2, PLEC, FAM168A, ATP6V1G2, FBXL20, RAB8B, GDF6, CHIC1, DBT, DDX54, SLC25A24, RALGPS2, CLDN12, DMD, GANAB, BAZ2A, TARBP2, HNRNPA2B1, CSRNP1, MDFIC, PPP2R5B, DYRK1A, IRS2, ARL1, GATAD2B, SNRPA, CDC34, E2F6, FAM221B, CEMIP2, TRPS1, CD200R1, PDPK1, KCNIP2, KCNC1, RTL10, BLTP3A, SMC1A, GIGYF2, NEUROG2, PPP1R15B, NF1, PRMT2IP, ANKRD46, CHFR, PDE12, DHX57, ITGB8, ZNF280B, NCAN, GPCPD1, XIRP1, ARHGAP28, PBX3, HIC2, SLC8A1, SLF2, FGF11, CAST, RHOT1, FUCA1, PTAFR, PSD3, UBE2J1, ETNK1, DIAPH2, ZNF200, TARDBP, VPS39, ELOVL5, NDFIP1, OTUD7B, ZNF704, BCAP29, CD247, PLXND1, CEP85, PDPR, METAP1, FOXC1, LRRC15, IGDCC3, AHCTF1, DDI2, CRY2, MAPK1, CBL, SMG1, GCNT4, MAP4K3, DPYSL2, SLC12A9, SLC27A4, RHOA, ARID5B, ALAD, FNDC3B, ZNF644, CYB561D1, PGRMC1, CSNK1G1, PAG1, LBH, PRRG1, NKAIN1
Column: Table2.xlsx-mirDIP_E_2022_10_11_20_48_54-3p-Gene_Symbol

Genes (552): ACVR2A, MXD1, IKZF2, IGF2BP1, SYT9, CAPN12, MAPK6, SLK, ACVR2B, BNC2, MGAT4A, YY1, ELOVL5, LRIG2, DIAPH2, MTAP, KLF1, ZNF609, RPS6KA3, CEP350, AP1S1, HAUS3, SLC38A2, PAPPA, NLK, FGF11, PPP2R5B, ELK1, LBH, CDON, KCNIP2, NAA30, SOCS1, PTPRD, PAPOLG, BCAT2, CLASP2, ITGA5, PHACTR2, COL3A1, LPGAT1, CSRNP1, SMIM14, ANKRD46, FNDC3A, HNRNPA2B1, LCOR, GPRC5A, LMO3, GATAD2B, ZNF583, RNF20, OTP, IL10, MEGF6, SGPL1, CASP3, TRIP12, ELOVL4, HAND1, ZNF704, PPP3CB, RALGAPA1, AMOTL1, ZNF644, ATP2B4, PDE12, MTHFR, WIPF2, PPP1R3F, RDX, GOLGA7B, SENP2, LIN28B, FBXO21, CENPB, TOMM40L, TCF7L2, RHOA, LIN28A, MIB1, KLHL21, SOX12, SWAP70, RNF38, PPP1CB, GXYLT1, ZBTB12, ARID5B, ACSL6, SIRPA, AHCYL2, TTLL4, PDK2, NHLRC3, CD8A, MAPK4, TLN1, ZNF689, SEPTIN4, LRRTM1, PARVA, SLC27A4, DYRK1A, FBXL20, PRKAG1, STARD13, RIT1, SLC66A1, ETNK1, DRD2, MEGF11, BEGAIN, CDH22, NME6, EML2, MBNL2, DDX54, ELP1, PGAP1, ONECUT2, HOMER1, MCFD2, PHF8, BHLHE40, E2F6, TBKBP1, CPEB3, SLF2, KCTD21, MAPK1IP1L, FOXP2, RAP2B, SRPRA, GOLGA7, SAMD4B, INTS6L, NSL1, EGR3, SNX16, ETS1, MAP3K12, HSD11B1, IGF1R, DDI2, DPH3, PPP1R15B, ELFN2, SLC8A1, ARRDC4, GAS7, RUFY3, SLC23A1, EPHB3, BCAP29, E2F3, ST3GAL3, GPM6A, LDOC1, METAP1, RYBP, DACH1, FZD5, RGS4, COIL, FAM53B, ADRB2, ASIC1, PARD6B, BCAT1, NR6A1, PDPK1, KLHL14, ENG, UBE2J1, TNFSF14, BAZ2A, CDC34, ADD3, ITGB3, TCEANC2, BTF3L4, VLDLR, GDF6, WDFY1, H6PD, PBX3, YBX2, CUEDC2, ASAP2, GPD2, CCR7, CHL1, NEK3, LARP1, DCAF15, HIC2, SNRPA, FAM168A, ADGRL1, LIMD2, NR4A3, DPYSL2, CBL, AHCTF1, TMEM47, NUP153, BCL2L1, SH3BP4, FNDC4, CNBP, SEMA4C, GCNT4, LASP1, RHOT1, USP32, TIGAR, IGF2BP2, ARID3B, ARPC5L, KLF9, UTRN, ABCC5, NRGN, GPI, RHOBTB2, UHRF2, MEAF6, PDPR, FAM221B, SOCS6, COPS7B, ZNF292, BEND4, SLC1A4, ARL1, CDV3, SLC18A1, PPP1R12B, EIF4G2, TRIO, MEST, NRAS, APBB3, CCSER2, NAP1L1, KIF2A, CRIM1, YOD1, FGFR1, TSC22D3, PAG1, RSPO2, SRGAP3, FNIP1, MYCN, SLC7A6, PIGA, PRDM5, SREK1IP1, SMARCAD1, E2F2, PPP4R1, UBXN10, SIRAL2, XKR8, GNL3L, MEX3C, LMNB2, SLC16A1, RAP2A, LGR4, RBFOX2, SLC25A24, CRY2, ITGAV, PRAF2, LRIG3, GPR3, KHNYN, LBR, ZNF512B, FZD4, IGF2BP3, CHFR, G3BP2, NCAN, FXR1, SMC1A, BCL2L2, FGD3, ST8SIA2, PRPF38B, ZBTB5, KCNC1, AGFG2, FOXC1, KCTD17, GABBR2, ITGB8, SPRYD4, ARIH1, SEMA6D, STK35, SH3PXD2A, HDX, P2RY2, XIRP1, PTBP1, OSBPL3, MYO1C, EDN1, EOGT, TRIOBP, CNN1, GPR26, GGT7, NIT1, FRMD4B, JADE1, VAMP2, GJD3, DMD, UBE2O, DDX19A, NDST2, ESRRA, ALAD, RUBCN, CPEB2, CBFA2T3, CEP85, SYS1, KSR2, FAF2, STK26, SLC5A3, IRS2, ZC3H4, BSDC1, IGDCC3, GLOD5, PRRX1, GRSF1, IL21R, ALOX15B, MAP3K1, IL13, ULK2, CERCAM, ADRB1, CCND2, RALB, WDR37, ADAMTS5, PSD3, MMP24, LRRC15, USP38, OXSR1, SYNJ1, CLCN5, RASL10B, BACH1, POLR2E, DGKG, PTAFR, TMEM127, HOXA1, PRRG1, VPS39, IQSEC3, TRIM71, PKIA, GIGYF2, SMG1, PEAK1, HMGA2, TAOK1, TMED5, SLC35D2, CD200R1, CCNJ, ZNF200, ZFYVE26, GNG5, CD247, PLXND1, AFF2, TOMM34, PALLD, GANAB, FYN, MYO5A, SMTNL2, PDE4D, GALNT1, MTFR1, DCAF7, DHX57, IRF2BP2, CPEB1, BRCA1, NOS1AP, CYP19A1, NTN1, TGFBR1, DNAJB12, NRG1, SMAD6, JAM2, MAP1B, CNOT4, GNPTAB, ANKFY1, ACVR1C, ZZEF1, COL1A2, CPA4, LRRC20, GAB1, TSPAN14, RAB11FIP4, CFL2, FOXRED2, TAB2, TARDBP, PRTG, TARBP2, ILF3, NPTN, LDB2, LARP4, MOB3C, FUT6, SOBP, FANCI, MDFIC, OTUD7B, E2F5, DTX2, TSC22D1, ADAMTS8, RARG, PLEC, RANBP2, STX3, VIPAS39, MAP4K3, SLC12A9, TRPM3, HMGA1, RASSF1, TRPS1, CDK6, NAV1, TNKS, ARHGAP28, RNGTT, DDX19B, ELF4, PALM, RAB8B, RALGPS2, JADE3, THRB, GPCPD1, SPOCK1, EFHD2, CLDN12, PRX, ATAD2B, GATM, NEUROG2, CRCP, FNDC3B, ERO1A, NGF, PIP4K2C, DAG1, KCNC4, VASH2, AGPAT3, LDLRAD4, CLU, SH3BGRL2, RTL10, ASAP1, SGK1, DBT, CDC25A, MARS2, RNF185, SMARCA2, KCTD15, IGF2, BZW1, CD47, ZNF710, CTNS, ABCC1, MAPK1, CNTRL, PALD1, IL1R1, PHF20, ATP6V1G2, CAST, NUFIP2, RTL8A, CYCS, GAN, EFR3A, PGRMC1, RCOR1, SCD, GIPC1, FUCA1, PCDH10, GALE, SLC22A5, AMACR, GPR137, SEC14L2, RTL8B, EPN2, ZNF341, RIMS3, GALC, FAM53C, SSH1, DUSP1, NF1, LPP, CAMSAP2, MOB3B, ASXL1, CAV1, FRAS1, BLTP3A, MLLT10, NDFIP1, CREB1, ERBIN, SH2B3, CCT8, CELF2, TNC, CSNK1G1, PAX8, SMAD4, SLC4A4
Column: Table2.xlsx-pathDIP_-_PAP-Gene_Symbol

Genes (540): CPA4, PPP1CB, LARP4, TNKS, FNIP1, BTF3L4, CAPN12, STK35, MIB1, RIT1, RANBP2, TRIO, IL13, TBKBP1, WIPF2, COIL, LCOR, TRIP12, UBE2O, CNTRL, CYP19A1, GALC, AMACR, TAB2, GRSF1, FANCI, MYO1C, ARRDC4, DHX57, ARID5B, ST3GAL3, LDOC1, SGK1, NHLRC3, PGRMC1, CENPB, WDR37, E2F2, GOLGA7B, CCSER2, VPS39, PLXND1, AHCTF1, PALD1, SMG1, XIRP1, ALAD, METAP1, NEK3, NCAN, FGD3, NUFIP2, PLEC, ACSL6, TNFSF14, MTHFR, MARS2, ASXL1, FZD4, KCNC1, PKIA, CTNS, SEMA6D, SIRPA, BCL2L2, CPEB3, TLN1, TMED5, NRAS, PIGA, SEPTIN4, SYT9, IGDCC3, GPR3, GALE, ZNF710, ELOVL4, WDFY1, KLF1, ARHGAP28, ARL1, GXYLT1, ITGB8, ZNF341, FNDC3B, AHCYL2, ATAD2B, ITGA5, DTX2, EGR3, SLC22A5, LIN28B, TRIOBP, IKZF2, RAP2A, ESRRA, MEX3C, KCTD15, CLU, RAP2B, RARG, SENP2, EPN2, GALNT1, RBFOX2, IGF2BP1, MTAP, NUP153, ZNF689, PARD6B, CRY2, SYS1, FZD5, UBE2J1, DPYSL2, ZBTB5, BSDC1, SMAD6, KLF9, KLHL14, LRRC20, SOX12, RNF20, TMEM127, AGPAT3, TARBP2, ZC3H4, TCF7L2, SMAD4, MEAF6, ACVR2A, GDF6, PRRG1, E2F3, IGF2BP2, ZNF200, PAPOLG, CCT8, PGAP1, BAZ2A, SRGAP3, ST8SIA2, PTPRD, DDI2, LRRC15, ZNF644, ADAMTS5, KLHL21, SLC25A24, UHRF2, ATP2B4, MAP4K3, AFF2, CDH22, ELFN2, PALLD, RALGAPA1, CAST, SLC1A4, PRKAG1, CD8A, TOMM34, ADAMTS8, DYRK1A, TCEANC2, MXD1, SGPL1, LPP, PPP1R12B, STX3, BCAP29, ZZEF1, SREK1IP1, PEAK1, MCFD2, NAA30, SLC4A4, MBNL2, COL1A2, NSL1, GANAB, ELK1, SEMA4C, IL10, TAOK1, FRAS1, YY1, CRCP, ZNF512B, PRDM5, DCAF15, GATM, FUCA1, GPR137, PRPF38B, PPP1R15B, NOS1AP, GAS7, TRPS1, G3BP2, HOMER1, OXSR1, MAP3K12, RNGTT, ALOX15B, LRIG2, FYN, BACH1, EFR3A, PDPK1, KIF2A, MDFIC, DMD, FOXP2, ELP1, AGFG2, ACVR1C, CYCS, SMARCAD1, BEND4, CSRNP1, PAG1, ZBTB12, SOCS1, RHOBTB2, VIPAS39, HAND1, SLC8A1, BCAT1, GPM6A, NF1, EIF4G2, ITGAV, TRPM3, TARDBP, PALM, TSPAN14, MEGF6, ADRB1, RUBCN, GCNT4, SH3BP4, MMP24, NTN1, LARP1, SLC38A2, LBH, INTS6L, ULK2, DDX19B, ASAP1, GOLGA7, DPH3, SRPRA, IRS2, DRD2, STK26, CRIM1, NME6, ZNF609, OSBPL3, ANKFY1, ONECUT2, ACVR2B, SPRYD4, CREB1, MAPK4, RUFY3, APBB3, CERCAM, LASP1, BRCA1, ABCC1, DIAPH2, RAB8B, PDE4D, CHL1, VLDLR, GJD3, VAMP2, CNN1, CAMSAP2, E2F5, SWAP70, FAM53C, HSD11B1, RHOT1, RTL8B, ETS1, UTRN, GGT7, ELF4, CNBP, LDLRAD4, CLASP2, CNOT4, ADRB2, SMTNL2, BHLHE40, NLK, OTUD7B, H6PD, PAX8, COPS7B, LIN28A, NR4A3, GNG5, KCTD21, CCR7, IRF2BP2, ETNK1, DGKG, CPEB1, THRB, GNL3L, PARVA, ZNF583, DAG1, IGF1R, IQSEC3, ZNF704, NIT1, PSD3, MAPK1, ARIH1, SOBP, FAF2, PDE12, YOD1, TSC22D3, PRTG, RGS4, SYNJ1, BLTP3A, CPEB2, JADE3, BCL2L1, LRIG3, TMEM47, LMNB2, HAUS3, NR6A1, ITGB3, ERO1A, CD47, RSPO2, SLC23A1, MLLT10, SLC16A1, SH3PXD2A, CCNJ, FGFR1, HIC2, USP38, AMOTL1, FNDC3A, NRGN, DACH1, RNF185, SLC27A4, SPOCK1, E2F6, CBL, RALGPS2, NRG1, JAM2, ENG, KCNC4, CELF2, PPP4R1, GABBR2, MAP3K1, TRIM71, RYBP, RPS6KA3, SCD, FGF11, SLC5A3, ERBIN, GAN, PDK2, CHFR, MGAT4A, ASAP2, HMGA1, SH3BGRL2, CLCN5, PCDH10, ARID3B, LMO3, ZFYVE26, PTBP1, SLF2, PTAFR, MAPK1IP1L, EPHB3, LBR, NDST2, CBFA2T3, DNAJB12, GAB1, SOCS6, PHACTR2, HMGA2, SMARCA2, NAP1L1, FAM221B, PPP1R3F, IGF2, BCAT2, DBT, GNPTAB, DDX19A, JADE1, PRX, RIMS3, FXR1, KHNYN, EML2, PAPPA, IL1R1, PBX3, ZNF292, HDX, CDC34, CEP85, CD200R1, EFHD2, AP1S1, NAV1, CFL2, P2RY2, GPD2, TSC22D1, GATAD2B, TIGAR, ASIC1, PRRX1, YBX2, PPP2R5B, FUT6, CDON, FOXC1, SSH1, KSR2, CSNK1G1, MYO5A, PDPR, UBXN10, MEGF11, GPRC5A, MOB3C, GIPC1, RNF38, KCTD17, LPGAT1, MEST, MAP1B, PRAF2, BEGAIN, HOXA1, CLDN12, GPCPD1, GPI, ATP6V1G2, RCOR1, RTL10, LRRTM1, ARPC5L, FOXRED2, HNRNPA2B1, TOMM40L, TNC, FBXL20, ILF3, FBXO21, LGR4, IGF2BP3, RDX, DDX54, PPP3CB, PHF20, CASP3, CUEDC2, CD247, MYCN, RASL10B, CDK6, PIP4K2C, CDC25A, SH2B3, FAM53B, ABCC5, RHOA, BZW1, COL3A1, MOB3B, SNRPA, SLC18A1, RALB, OTP, SMIM14, GLOD5, CAV1, KCNIP2, TTLL4, MAPK6, NEUROG2, FAM168A, CDV3, GIGYF2, SLK, IL21R, SLC7A6, DUSP1, SNX16, PHF8, SEC14L2, USP32, CEP350, TGFBR1, SAMD4B, EDN1, RAB11FIP4, EOGT, ELOVL5, SMC1A, GPR26, NDFIP1, RASSF1, LDB2, ADGRL1, ADD3, DCAF7, NGF, POLR2E, CCND2, STARD13, FRMD4B, NPTN
Column: Table2.xlsx-pathDIP_-_matrix-Sources

Genes (409): CFL2, ABCC5, SLK, FNIP1, NTN1, POLR2E, PPP1R12B, BACH1, PPP3CB, PAX8, SRGAP3, SMC1A, HIC2, ASAP2, ASAP1, CAST, LDLRAD4, ERBIN, PIP4K2C, ADRB2, ST8SIA2, PEAK1, LIN28B, CASP3, TLN1, P2RY2, MYO5A, SEMA4C, HAND1, DUSP1, SIRAL2, CBFA2T3, NUP153, PRX, ARID5B, CAV1, CEP350, SLF2, CDON, COPS7B, NLK, RALGPS2, TRIOBP, PSD3, GPD2, AHCYL2, SOCS1, MEGF6, CCND2, NME6, PPP4R1, ITGB3, GOLGA7, THRB, STK35, NSL1, FRAS1, KCNIP2, PRKAG1, MMP24, ASIC1, GNG5, YY1, RSPO2, PRRX1, HOXA1, BTF3L4, IL13, TSC22D3, RNGTT, H6PD, MAP3K1, ITGB8, CAMSAP2, WIPF2, RPS6KA3, CYCS, UBXN10, PGRMC1, NOS1AP, EGR3, EFR3A, RNF38, CRY2, DTX2, SOX12, DCAF7, SLC16A1, TAB2, FAM53C, AP1S1, PAPPA, YOD1, CSNK1G1, NEK3, SMAD4, LCOR, BCAT2, RTL10, GAS7, SLC25A24, KLF9, PTAFR, ULK2, STK26, IGF1R, FYN, PDE12, CPEB1, RHOA, OXSR1, SENP2, FAM168A, RBFOX2, GPI, DDI2, E2F2, CHFR, EFHD2, SLC22A5, EPN2, LDB2, ANKFY1, SYT9, PARD6B, HSD11B1, RALB, TNFSF14, ERO1A, OTUD7B, SPOCK1, SPRYD4, CPEB2, NAP1L1, CDC25A, PALLD, IL1R1, ELOVL4, NIT1, CHL1, E2F3, KCTD21, PHF20, TGFBR1, MLLT10, LRRTM1, RAP2A, RARG, CDH22, DIAPH2, RASSF1, DDX54, GPR3, UTRN, MYCN, ALAD, DHX57, PBX3, FXR1, RAP2B, COL1A2, SIRPA, SNRPA, SGPL1, SREK1IP1, DRD2, ARIH1, DPH3, BRCA1, BLTP3A, MAP1B, CDC34, ZZEF1, KLF1, CLU, SLC4A4, KCTD15, CNBP, TIGAR, LMNB2, ZNF689, EPHB3, RCOR1, NR4A3, SCD, SMARCA2, CDK6, ATP2B4, PPP1CB, SH3PXD2A, PLEC, ITGA5, HNRNPA2B1, GRSF1, LARP1, GALE, ZBTB5, SRPRA, RNF20, RIT1, AGFG2, SMARCAD1, SEPTIN4, ACSL6, CNN1, LIN28A, DYRK1A, GPM6A, ESRRA, LRIG3, ELF4, ACVR2B, CLCN5, TAOK1, GABBR2, RANBP2, ONECUT2, SEMA6D, PDPK1, SMG1, ILF3, NCAN, MIB1, JADE1, MEX3C, PRAF2, NRG1, OSBPL3, ACVR2A, HMGA2, SWAP70, DDX19A, SOCS6, LGR4, CBL, GNPTAB, BCAT1, PDE4D, USP38, MXD1, NUFIP2, ABCC1, FNDC4, KSR2, FGD3, KIF2A, GANAB, CLASP2, PTBP1, IL10, RAB11FIP4, CD47, MTHFR, TCEANC2, MYO1C, DPYSL2, DAG1, ADGRL1, PRPF38B, ATP6V1G2, FAF2, GIPC1, PAG1, PKIA, RHOBTB2, SH3BP4, ENG, NR6A1, SYNJ1, CCT8, STX3, FNDC3B, GGT7, TCF7L2, NRAS, RAB8B, MAPK4, MAPK6, PARVA, SH2B3, AMACR, KCTD17, TSC22D1, NGF, PIGA, DBT, MDFIC, KCNC1, MTAP, ARL1, TNC, SLC27A4, MAP3K12, FOXC1, NF1, ADRB1, SLC8A1, FUCA1, SGK1, TNKS, LARP4, MIEF1, FZD4, CD8A, FZD5, DCAF15, ETS1, PTPRD, MEST, IGF2BP1, G3BP2, E2F5, CNOT4, LBR, JADE3, SYS1, BAZ2A, TRIP12, E2F6, MOB3C, TRIO, IKZF2, CRCP, RYBP, COL3A1, GAN, AHCTF1, NDFIP1, IGF2BP3, LDOC1, MAP4K3, MEGF11, DMD, LMO3, HAUS3, TBKBP1, GIGYF2, ITGAV, ADD3, GATM, VPS39, MAPK1, MAPK1IP1L, ANKRD46, HOMER1, VLDLR, IRF2BP2, RHOT1, ACVR1C, HMGA1, PHACTR2, ELP1, DACH1, SMAD6, PDK2, IGF2BP2, CELF2, FAM222B, LASP1, RGS4, GXYLT1, FGFR1, ZNF609, SAMD4B, UHRF2, TRIM71, VAMP2, EDN1, FBXO21, GATAD2B, BHLHE40, KCNC4, PRDM5, BEGAIN, GAB1, TOMM34, CNTRL, CENPB, BCL2L2, CD247, FOXP2, RUFY3, GDF6, FBXL20, RASL10B, UBE2O, RNF185, SLC18A1, AMOTL1, APBB3, CEP85, WDFY1, PLXND1, FANCI, RDX, TARDBP, PALM, CERCAM, FGF11, PCDH10, COIL, ELK1, CREB1, TARBP2, IGF2, BCL2L1, GALNT1, SSH1, JAM2
Column: Table2.xlsx-IID-symbol1

Genes (455): MAP3K1, SLC1A4, COIL, SLC5A3, GXYLT1, E2F6, GATM, TSC22D3, CDON, LPGAT1, TGFBR1, CFL2, MAPK1, RHOA, GPM6A, RNF20, PBX3, DPH3, CSNK1G1, YOD1, CNBP, RBFOX2, CHFR, CDK6, SWAP70, PAPPA, PTPRD, ITGAV, DBT, RHOT1, NR4A3, CDV3, CD8A, IL1R1, IL10, ELOVL4, PRX, CD200R1, BAZ2A, HMGA2, PPP4R1, CNTRL, MAPK1IP1L, ZNF710, CEP350, IRF2BP2, NF1, CEP85, RSPO2, RUBCN, PDE12, SYS1, YY1, KCTD21, GAB1, BZW1, ARID3B, OTP, SMAD4, DAG1, LMNB2, FAF2, RCOR1, TBKBP1, JADE1, MCFD2, MIEF1, NUP153, MEGF6, TSC22D1, CD247, SLC23A1, H6PD, FGFR1, TNC, NUFIP2, NLK, AHCTF1, NTN1, TNFSF14, AMOTL1, IRS2, RASSF1, MAPK4, ACVR1C, MGAT4A, HAUS3, TRPS1, CAMSAP2, BLTP3A, ASXL1, DCAF15, ATP2B4, ASIC1, FAM168A, RASL10B, SENP2, PPP1CB, GGT7, ZNF644, CERCAM, SRGAP3, PIP4K2C, PPP3CB, CPEB1, KCNIP2, NR6A1, DRD2, PDE4D, CAV1, FZD5, EFR3A, BCL2L1, GIPC1, BEGAIN, THRB, GOLGA7B, CUEDC2, RAB8B, BCL2L2, FNDC3A, GCNT4, LBR, ARRDC4, NRG1, SLC12A9, IKZF2, ITGB8, EPN2, LPP, UBE2O, PHF8, COPS7B, CCSER2, TOMM34, NDFIP1, PSD3, MBNL2, GPD2, PDPK1, TCEANC2, JAM2, HMGA1, MMP24, AGPAT3, KLF1, ANKRD46, CASP3, CRY2, TRIM71, SEMA4C, NAV1, BACH1, PTBP1, SLC27A4, IGF1R, CSRNP1, FYN, CLCN5, ACVR2A, LRRC15, CBL, AGFG2, IGF2, ILF3, LIN28B, KLF9, RTL10, EFHD2, FANCI, MYO5A, PHF20, AMACR, PRPF38B, PPP1R3F, DDI2, ETNK1, TCF7L2, FAM53B, TRIO, GIGYF2, TRIP12, FOXC1, CLASP2, FRAS1, AP1S1, NPTN, CYCS, LGR4, TNKS, SYNJ1, TLN1, GATAD2B, SH3BP4, FGF11, RAP2B, SMAD6, RAB11FIP4, CREB1, AHCYL2, OTUD7B, CELF2, PARVA, NSL1, IQSEC3, PAPOLG, SLC38A2, RDX, ATOSB, KIF2A, DPYSL2, ITGB3, NME6, GANAB, STARD13, SPRYD4, DDX19B, RIMS3, E2F3, LARP4, SIRPA, SMARCAD1, PEAK1, BMERB1, SLC4A4, SRPRA, SAMD4B, DNAJB12, DUSP1, CNOT4, BSDC1, ELP1, EGR3, RIT1, GALE, FNDC3B, ARPC5L, P2RY2, SCD, SMG1, BCAT2, FNDC4, KCNC1, SNX16, SEPTIN11, MXD1, LRRTM1, DMD, GPI, RAMAC, YBX2, CRIM1, RARG, CBFA2T3, IL13, IGF2BP2, TAOK1, PRRX1, ETS1, SMC1A, BTF3L4, GNPTAB, CEMIP2, ENG, TARBP2, TRIOBP, DIAPH2, MAPK6, HOXA1, EDN1, LMO3, ERBIN, RPS6KA3, OXSR1, NEK3, ELF4, ITGA5, BHLHE40, MEAF6, ABCC1, SH3PXD2A, DHX57, G3BP2, ARIH1, PCDH10, HDX, PARD6B, FAM53C, STK26, SREK1IP1, RANBP2, DACH1, CD47, KCTD17, GNL3L, CLU, HNRNPA2B1, BCAP29, CCND2, KCNC4, NAP1L1, RALB, UBE2J1, PPP2R5B, DYRK1A, SMARCA2, SLF2, APBB3, FBXO21, E2F5, GAN, NOS1AP, IL21R, NRAS, SMTNL2, LASP1, ADRB1, LIN28A, GDF6, SLC8A1, CNN1, CAST, ADD3, RALGPS2, EIF4G2, UBXN10, USP32, SSH1, SIRAL2, NHLRC3, CCT8, ADRB2, ZNF689, PRKAG1, RNGTT, BRCA1, PPP1R15B, TMEM47, HIC2, SEMA6D, SLC25A24, CPA4, NGF, RNF38, SLK, FGD3, SOCS1, SLC16A1, VIPAS39, RHOBTB2, ARL1, SNRPA, RALGAPA1, DCAF7, TAB2, ZC3H4, ALAD, RAP2A, HSD11B1, PAX8, HOMER1, SPOCK1, NIT1, ATP6V1G2, CDC25A, KCTD15, TOMM40L, FXR1, JADE3, ST3GAL3, FBXL20, ERO1A, ACSL6, DGKG, PDPR, WDFY1, TARDBP, GPR3, UHRF2, COL1A2, FNIP1, ACVR2B, CPEB2, STK35, TIGAR, COL3A1, CENPB, ESRRA, ASAP1, MLLT10, VPS39, RNF185, PTAFR, IGDCC3, PDK2, EPHB3, RUFY3, UTRN, MDFIC, VLDLR, BCAT1, FUCA1, E2F2, ANKFY1, MAP1B, CDC34, PLXND1, RYBP, WIPF2, ELK1, SGK1, MTAP, LBH, SH2B3, IGF2BP1, STX3, ELOVL5, DTX2, GRSF1, PAG1, ZDHHC6, CCR7, PALLD, GAS7, FOXRED2, KSR2, HAND1, MAP3K12, PRAF2, VAMP2, MIB1, DDX19A, OSBPL3, SEPTIN4, FZD4, KLHL14, MTHFR, ULK2, PGAP1, LARP1, CDH22, GPR26, DDX54, FOXP2, MAP4K3, SGPL1, LDOC1, PLEC, CRCP, MEX3C, SYT9, POLR2E, GABBR2, RGS4, GPR137
Column: Table2.xlsx-IID-symbol2

Genes (89): FGF1, PRDM1, BRCA1, HNRNPDL, CPEB4, CPEB3, NRAS, RPIA, BCL7A, LRIG1, NME1, CPEB1, CDC34, LIN28A, PKM, GIT1, SCAMP3, GNPDA1, PIK3CA, CDK6, AKT2, CD276, EDN1, EZH2, HMGA1, AKT1, PDGFRA, MTA1, BIRC6, ACTG1, IGF2BP2, LGR4, CDKN1A, NOTCH2, IGF2BP1, MSH3, SNAI1, VEGFA, NOTCH1, FYN, CCNA1, ITGA5, MMP2, CD9, CDC25A, RDH10, ANAPC1, CCND2, IRS2, ABCB1, IL23R, FSCN1, CDKN1B, NRG1, LIN28B, RHOA, KDR, HRAS, NR2E1, MTPN, CYP2J2, TGFBR1, CTHRC1, CCNA2, IL6, MYC, TLR4, IRF4, DDX53, SP1, HDAC3, HMGA2, COL3A1, TNFRSF10B, IGF1R, CD274, XBP1, AGO1, SMO, MAPK1, E2F2, BCL2L1, GPC4, ACVR1, NOB1, BAX, GLI1, CCND1, IFNB1
Column: Table1.xlsx-Table_S3-Unnamed_1

Paper: PMC10218134
